Paper: PMC7449061
Gene lists read by software from the paper's tables and supplementary files (Rummagene). Names were converted to human gene symbols, whatever the organism studied; row order is not kept.

Column: 13104_2020_Article_5235.nxml--Antigen
Caption: univariable logistic regression, APL was differentiated from non-APL with an accuracy of 76% by CD**1**  Diagnostic values of each marker for the APLCD117CD13CD56CD64MPO
Genes (5): NCAM1, KIT, MPO, ANPEP, FCGR1A
